Paper: PMC11889934
Gene lists read by software from the paper's tables and supplementary files (Rummagene). Names were converted to human gene symbols, whatever the organism studied; row order is not kept.

Column: 40164_2025_Article_622.nxml-Table_1-Lactyltransferase
Genes (7): AARS1, AARS2, EP300, KAT2A, KAT5, KAT7, KAT8

Column: 40164_2025_Article_622.nxml-Table_1-Delactylase
Genes (5): HDAC1, HDAC2, HDAC3, SIRT1, SIRT3
